Paper: PMC6240694
Gene lists read by software from the paper's tables and supplementary files (Rummagene). Names were converted to human gene symbols, whatever the organism studied; row order is not kept.

Column: Table_1.XLSX-TFs_for_BPA_ONLY_GENES-Low-dose_BPA_Network_Only_Genes_TF_Analysis
Caption: genes were again enriched for RACK7/ZMYND8, in addition to ELK1 and HIF1A (Supplementary Table **2**)  Transcription factors for genes present only in low-dose BPA network  Click here for additional data file
Genes (5): ELK1, E2F1, PADI4, TF, ZMYND8

Column: fgene-09-00508.nxml--TF
Caption: 1C and Table 7. This low-dose BPA network shows consistent transcription factors (ZNF217, TFAP2C, RACK7/ZMYND**8**)  Enriched transcription factors in low-dose BPA modulesRACK7TFAP2CRUNX1ELK1ZNF217PADI4FOXM1HIF1AAHRE2F1ARNTGATA3
Genes (12): PADI4, ARNT, ZMYND8, HIF1A, E2F1, ZNF217, RUNX1, GATA3, AHR, TFAP2C, FOXM1, ELK1
